Paper: PMC10349598
Gene lists read by software from the paper's tables and supplementary files (Rummagene). Names were converted to human gene symbols, whatever the organism studied; row order is not kept.

Column: pgpm-16-729.pdf-0-Gene
Genes (5): GNG2 CAMK2D CYP2C8 PFAS CYP2C9
